Paper: PMC8461990
Source: Rummagene, which extracts columns of genes from supplementary tables. Genes are given as human symbols even where the study used another organism, and not in the table's order.

Column: v1.xml-Table_3-Gene
Genes (7): KRIT1, GLA, NPC1, GLB1, TBCK, SLC31A1, SMPD1
